Source: Rummagene, which extracts columns of genes from supplementary tables. Genes are given as human symbols even where the study used another organism, and not in the table's order.

Genes (9): CACNA2D3, CHL1, FBLN2, GNAT1, LARS2, LTF, RASSF1, RBMS3, ZMYND10
Column: cjc-31-05-215.pdf-2-Gene; cjc-31-05-215.nxml--Gene
Caption: homology to L1CAM (close homolog of L1) at 3p26 have been identified (unpublished data) (**Table 2**)  Candidate tumor suppressor genes at 3p in NPCCACNA2D3GNAT1LTFBLULARS2RASSF1ARBMS3FBLN2CHL1

Paper: PMC3777521
